Paper: PMC2584108
Source: Rummagene, which extracts columns of genes from supplementary tables. Genes are given as human symbols even where the study used another organism, and not in the table's order.

Column: 1756-0500-1-106.nxml--Gene_Symbole
Caption: 60 genes in cellular component and 25 are involved in 20 different pathways (table **8**)  Down regulated gene symbols and related pathwayFGG, THBD, A2M, SERPINA5LTA, CANXMAGI1SLC1A2A2MNRXN2, ITGAVATG5C1orf142LTAITGAVPTTTG1SLIT2PHKA2ISGF3GMAPK8IP3
Genes (14): BMP8A CDC23 LAMA3 PPP3R1 FGFR1 SYK NOTCH4 RXRA TAPBP SERPINA5 EPB41L2 ADORA1 TNFSF13B CBLB

Column: 1756-0500-1-106.nxml--Gene_Symbol
Genes (11): ATG5 IRF9 SLIT2 MAPK8IP3 SLC1A2 LTA MAGI1 ITGAV A2M PHKA2 SNAP47
